Paper: PMC4580625 (part 13 of 22)
Source: Rummagene, which extracts columns of genes from supplementary tables. Genes are given as human symbols even where the study used another organism, and not in the table's order.

Column: pone.0138726.s006.xlsx-Immune_molecular_modules-SPN_mod
Genes (98): PDIA4 FLNA CTBP1 PLEKHF1 LLGL1 CX3CR1 POFUT4 ABHD17A SH2D2A RFTN1 CHST12 GZMA C1orf21 FYN DYNC1H1 STK39 AJM1 POLG EXT2 ERAP1 CISD3 CHPF RHOC TES SPN FASLG PPM1L VANGL1 POMGNT2 UCHL5 CD226 CD244 DCBLD1 ITGAL NCALD TMEM229B ADA RMDN3 USP31 MLC1 TTC38 ENPP5 YARS1 PAFAH2 GNPTAB ICMT OSBPL5 HOXB4 KIFAP3 PRR5L TBC1D31 TBX21 SBK1 ERMP1 ERBB2 NPC1 KLRD1 ACOT7 QPRT SYT11 C19orf12 PRF1 TRPV2 RNF115 PDE4A DHCR24 KANSL3 B4GALT6 KCTD10 CMKLR1 GNGT2 DPY19L1 C1orf216 ADGRG1 SLC20A1 CYB5B MTA2 HYOU1 TOGARAM2 VPS26B EOMES DAB2 IL12RB1 CAPN15 GANAB RAB27B CD247 CLIP4 SSX2IP SLAMF7 HEG1 ABI3 DOK2 ELOVL6 IL2RB UCK2 TSPAN17 PLAAT3

Column: pone.0138726.s006.xlsx-Immune_molecular_modules-TEK_mod
Genes (98): MAP2K4 RPGRIP1 SSH2 NHSL2 PHF20 KIAA0232 AHCTF1 PREX1 ARAP3 NCOA1 TRPM6 MAPK13 F2RL1 CELF2 ERV3-1 IGF2R RAF1 OGFRL1 SLC45A4 FHDC1 HERC3 KY EPHB1 CCDC125 PBX2 BOD1L1 HAL FOXO4 BRCA1 PPP1R12B ZNF117 EPS15L1 ZNF646 SRPK2 FBXL13 RNF24 MOSPD2 SEC14L1 RIPOR2 PPP4R1 SPAG9 MPPE1 CEP19 UPF2 PRRG4 ANGPT1 KIF27 FRY FCHO2 NEDD9 USP15 RESF1 NOTCH1 INKA2 TTF1 BTN2A1 CACNB4 CASC3 NHS TUT7 PIAS1 TNFRSF10C STAG2 DENND3 TLR6 RPGR CDK19 REPS2 ARHGAP25 NDE1 TNFRSF9 PLEKHG3 SLC22A1 ZNF486 UBR2 HECW2 APC NPEPPS TEK CASS4 KATNIP USP4 BAZ2B UPF1 ZNF333 BRWD3 DOCK5 CEP63 SLC6A6 WIPF2 PIGX RSBN1L ZBTB34 CAMK2G TOPORS TMCC1 C5AR2 RFFL

Column: pone.0138726.s006.xlsx-Immune_molecular_modules-TFRC_mod
Genes (99): PIGA ARL5A SFT2D2 PPARGC1B DYM UFM1 GPAT4 OPA1 NMD3 DUSP5 MTHFR GNE FAM135A MAFK EIF2AK4 ZMYM4 TFRC ZMYM6 IMPACT DDX21 C2orf69 MCFD2 POLR1F DOCK7 CCNJ IDH3A IRAK1 ATP2A2 BLOC1S6 POGK MAPK6 HUS1 SFPQ SYNE3 ZBTB43 ZNF562 SLC25A3 TGIF1 PTBP1 ACO2 SYNCRIP NRIP1 KCNC3 TBC1D9B HIC2 NSUN4 TMEM192 TRMT6 NEK3 ZC3H15 MTDH SH3TC1 RBM3 TXNDC11 SRSF6 POLK ZBTB21 DNM1L NOAZFP CDKN1A ITGA4 PER2 SEC63 CDC42BPB UBE3C KTN1 KLF11 PABPC4 VRK2 RIC1 MAPKAP1 RBBP8 HSF1 CTNNB1 NRAS ERC1 CLCN7 CUL5 RREB1 TMEM87B IL18BP SRP72 TRA2B SH3RF1 TRIM44 EIF5 QTRT2 RUFY3 SLC30A9 WBP11 YPEL2 ARMH3 RASGEF1B AKAP8 PDE8A NEU3 GRK3 MTHFD2L OCRL

Column: pone.0138726.s006.xlsx-Immune_molecular_modules-THBD_mod
Genes (100): CPPED1 EEPD1 TFE3 GNAI2 HGS PTAFR MICAL2 RBM47 KIF13A GRB2 ASAP1 NUMB PITPNA TLE3 FCHO2 SLC43A2 GMIP ITGA5 CPQ LRRFIP1 SUSD6 HMGCR ZFAND3 GLT1D1 PELI2 PLXNA2 BLTP3B LILRA2 ZBTB7B TYK2 THBD SIRPA SH3KBP1 ATOSB GALNS RASSF2 ZNF516 TMEM127 VPS37C MSN OXSR1 CRK PSME3 LCP1 SRXN1 NINJ1 KDM6B RASGRP4 INPP5A FOXO3 STAT6 VDR TMBIM6 CLEC7A STK38L AGO4 ARPC2 RIT1 ANPEP HNRNPK GDE1 C5AR1 CACUL1 CHST15 PCBP1 PLEKHM1 IL13RA1 ATP6V1A SCYL1 NR6A1 STRN4 MYO1F ULK1 LRRC25 RCOR1 MLF2 RAB35 DAZAP2 FMNL1 RAB5C GPCPD1 EHBP1L1 LAMP2 PAK2 TPD52L2 HNRNPH2 CHST11 MIDN PPM1F CMTM6 SPI1 TBL1X RBPJ CPD RAB7A USP4 SLCO3A1 SLC6A6 AMPD2 RAPGEF2

Column: pone.0138726.s006.xlsx-Immune_molecular_modules-TLR1_mod
Genes (98): SLC25A44 STAG2 HAPSTR1 ALPK1 SDCBP STK38L LYN IGSF6 UBAP1 PJA2 FBXL5 LRRK2 LIMK2 DENND3 C1RL CSF2RB EGLN1 ACTN1 PPP1R3D CFLAR LAMP2 ACTR3 STAM2 SERINC1 ST3GAL2 APBB1IP GCA HSDL2 MEFV NPEPPS SVIL TNFRSF10C ABI1 FAM53C VAV1 PTPRC NUMB SHOC2 XPO6 CXCR2 RASSF3 TECPR2 GIT2 STX3 ACAP2 FPR2 PPP1R3B ZNF267 RALB CYB5R4 GMIP SH3GLB1 PLXNC1 CTBS AQP9 IFNAR1 NCF2 NRDC GLT1D1 TLR6 PICALM ZFYVE16 STAT3 LPCAT2 TLR1 USP32 NBR1 NRBF2 PTEN RP2 RNF149 STXBP3 ECE1 TMEM154 WDFY3 PRKAR1A RIPOR2 MBOAT2 TLR4 NABP1 NIBAN1 PHF20L1 FCGR2A SBNO2 ACSL1 MTMR3 ST8SIA4 LIN7A UBXN2B GK MXD1 TRIM25 VPS8 ATF6 FNIP1 KCNJ15 ARHGAP26 RAB33B

Column: pone.0138726.s006.xlsx-Immune_molecular_modules-TLR10_mod
Genes (99): SMIM14 DUS2 RIPOR1 HVCN1 WWC3 DEF8 ELOVL5 SH2B2 CIPC ZC3H11A MFN1 TFEB CD37 GUCD1 SEMA4B DBNL CLCN4 MORC3 MTMR10 TBC1D22A TP53INP1 IL4R PLCG2 LINGO3 AMPD3 CBFA2T3 ZCWPW1 UTP6 ZNF189 KDM4B EFCAB12 THRAP3 PRKCB TMED8 NIPA2 ORAI2 INTS3 CDK14 AIM2 GCM1 MGME1 TLR10 RNF141 WASHC4 PPP3CA KANSL1L POLD4 CAMK1D PIP5K1B TCTN1 VCPKMT PYGM TXLNB TMEM185B CD82 BLOC1S2 INTS8 RRM2B MARF1 MBD4 GPR160 ZNF274 TIGD7 HHEX IRAG2 ZBTB18 ADAM19 THAP5 ZNF296 GNG7 PXK RRAGC TESK2 PLEKHF2 TIFA AMN1 ITSN2 STX7 WDFY4 DHTKD1 LYPLAL1 LIG4 MKNK2 IQSEC1 HERC4 ZNF608 KIAA0040 PLEKHA2 FBXO11 ZNF493 TMEM260 MTMR4 NGLY1 RUBCNL ACBD3 ATP2A3 AFTPH ZNF844 BMP2K

Column: pone.0138726.s006.xlsx-Immune_molecular_modules-TLR2_mod
Genes (100): RRAGD DEDD ATOSB MAP3K11 IFNGR2 IGSF6 LPCAT2 HCK RAB11A C1GALT1C1 GNAI2 SLC43A2 RTN3 CDC42 MYD88 RASGRP4 CSF2RA PRKCD PLEKHO2 TMEM33 GLIPR2 ALOX5 PPP3R1 TNFRSF1A HCLS1 UBAP1 RGS19 TXNRD1 TPD52L2 LRRC25 PLIN3 ACTR3 ATP6V1A CD53 VDR IFNGR1 PSEN1 GNB2 TALDO1 IL17RA LAT2 OS9 DCP2 ARL11 PTAFR ARPC5 ATP6V0D1 VASP GMPR2 THEMIS2 TLR2 DENND10 STK38L NCF2 YIPF1 ZBTB7B CAPZA2 NPL SLCO3A1 DOK3 NUMB PFKFB4 WAS VAV1 TMBIM6 MAP2K3 IL10RB LILRB3 RASSF2 RAB31 SPI1 FPR1 C1RL FCGR2A SERPINA1 RBM47 ZMPSTE24 SEMA4A ATP6V1B2 VSIR ST3GAL6 RBPJ CAP1 FBXL5 SDCBP MPP1 PTTG1IP SIRPA NFAM1 TMEM127 ATG3 CMTM6 LCP1 CAPZA1 APOBR TLR8 RAB7A TM9SF2 TIMP2 ARRB2

Column: pone.0138726.s006.xlsx-Immune_molecular_modules-TLR4_mod
Genes (100): MTMR3 EIF4E3 BLTP3B ETV6 RCOR1 AP5B1 SDCBP NRDC NCF2 SLCO3A1 DOCK8 PJA2 AGO4 SBF2 MXD1 KIF13A RBM47 RRAGD TOR1AIP1 NBR1 SCYL2 PICALM PHF21A UBXN2B GIT2 OSBPL11 GK CHST15 FNDC3B STAM2 EVI2B TRIM25 IGSF6 BACH1 IQGAP1 CACUL1 TLR1 NABP1 STAT3 DENND5A ZNF267 RP2 TOX4 MEGF9 PAK1 UBE2D3 LPCAT2 CYB5R4 WDFY3 ACSL1 TLR4 ACTR3 CHMP3 CYRIB NUP58 MYD88 FMNL1 ARHGAP27 USP32 PAK2 IL17RA CPQ HAPSTR1 LCP1 STXBP3 PTEN ALPK1 FCGR2A HSD17B11 SP1 RAB31 NUMB FBXL5 ST8SIA4 PHF20L1 SH3GLB1 CTBS STK38L ATF6 MAP3K5 ACAP2 LIN7A ZFYVE16 SNX10 RALB MEFV USP15 LYST TFE3 RNF149 RASSF2 LAMP2 LYN SLC22A15 LRRK2 PELI2 PRKAR1A GMIP TET2 ARHGAP26

Column: pone.0138726.s006.xlsx-Immune_molecular_modules-TLR6_mod
Genes (99): REPS2 LRRK2 RASSF2 TECPR2 MSL1 TMEM154 ACTN1 RAF1 PPP1R3B KIAA0232 NUMB TNFRSF10C TLR6 IFNAR1 USP4 NBR1 DHX34 STAG2 CSF2RB RSBN1L DENND3 PLXNC1 RIPOR2 CEP63 BKGD RASSF3 BAZ2B IGF2R TLR1 ZFYVE16 SEC14L1 NUP98 SLC6A6 RB1CC1 ZBTB34 ST8SIA4 XPO6 SPAG9 STAM2 KDM4B BOD1L1 STAT3 APC WWP2 SVIL MARK2 UBXN2B OSBPL2 LRRC4 GMIP HAL IRAG1 UBR2 MOSPD2 SLC25A44 RC3H1 STXBP3 HSDL2 ALPK1 TET2 SSH2 SHOC2 PRKAR1A SP1 INKA2 PHF20L1 MTMR3 PREX1 CREB5 GIT2 SRPK2 ACAP2 RNF24 STX3 USP32 STEAP4 VPS8 NPEPPS ACOX1 TUT7 LIN7A CXCR2 NABP1 C5AR2 SOS2 DOCK5 PAK2 FCHO2 MAP2K4 CFLAR ZNF646 AGO4 CASC3 ANKRD13A SORL1 FNIP1 WIPF2 PPP4R1 OSBPL11

Column: pone.0138726.s006.xlsx-Immune_molecular_modules-TLR8_mod
Genes (98): AQP9 MCMBP ZBTB7B NLRP12 IGSF6 ADGRE2 MCU ATP6V1A ANTXR2 PPP4R2 AGO4 MBOAT2 IL17RA PTPRC LCP1 NRDC PYGL RAB27A TLR8 USP32 TMEM33 TLN1 CAB39 RASSF2 IQGAP1 LPCAT2 FCGR2A NUMB RTN3 STAT5B IRAG1 TXNRD1 MTMR3 HAPSTR1 BCL6 VPS8 SIRPA ACTR3 ACSL4 VAV1 NBR1 CREB5 PRKCD ATF6 LBR RALGAPA2 CAPZA2 SVIL STXBP3 KLHL2 C1RL SRPK1 CAP1 ACSL1 GCA CCPG1 SULT1B1 DYSF LIN7A STEAP4 SORL1 SLCO3A1 PICALM UBXN2B LILRB3 ALPK1 TLR4 HSDL2 ACAP2 IL1R1 TLR1 CARD6 PTPRJ WDFY3 FAR1 NPL IFNAR1 RP2 ITGAX PPP1R3D UBAP1 SLC25A44 DOK3 PHF21A MGAM NIBAN1 IFNAR2 PLXNC1 PRKAR1A ALOX5 PJA2 TGFA PAK2 SH3GLB1 RAB31 CPD APBB1IP CSF2RA

Column: pone.0138726.s006.xlsx-Immune_molecular_modules-TNFRSF10A_mod
Genes (95): RBM19 XPO4 MTO1 RIC3 ZBED5 SCMH1 LYRM7 ZNF33B DNAJC16 TRAK2 CBX5 POU6F1 PLXNA1 MALT1 ARHGAP5 PPP1R3E NUP160 ZNF343 MRPS25 ZC4H2 ZNF208 KLHL36 CARMIL2 CNTRL ADARB1 CNKSR2 RUSF1 NFX1 NFATC1 MRNIP KICS2 ZBTB24 SLC29A2 CPSF6 ARID5B INF2 RPRD2 ATP6V1E2 ZXDA USP13 ARL10 ICE2 PAIP2B GNB5 TTC27 WDR6 AKAP11 SETDB2 TMEM220 PAN2 INTS6L TTC12 ESF1 RIOX2 CFAP44 TTC3 LARS1 PHF10 C6orf120 NBPF15 ZC3H12D CHMP7 ASXL1 DDI2 AKAP1 RGMB TNFRSF10A NOL8 CRTC1 FNBP4 INTS10 PDE4DIP SGPP2 PFKM ZNF382 SHISAL2A TAF4B PHC1 ABRAXAS1 SUN1 ING5 PGM3 AEN SFMBT1 SMAD3 SH3PXD2A BCL2 WDR27 HPS4 EML5 ZNF510 INPP5E PTPDC1 ZNF141 SLAMF1

Column: pone.0138726.s006.xlsx-Immune_molecular_modules-TNFRSF10B_mod
Genes (99): STX11 KCNQ1 MBOAT1 KDM1B TTLL4 PRKACA CALCOCO2 TRIB1 CCDC170 EVI5 MNT SLC12A4 GINM1 SPG21 TRIQK ADPGK TNFAIP2 CYRIA MBD2 ASAH1 BAIAP2 CTNNA1 ARF3 MANBA PTPRE CTSS KIAA0513 HPSE FAM120A ADAMTSL4 NCSTN TKT STK17B FGD4 ZNF710 VAMP3 DNAJB12 ZNF804A AKIRIN2 CD93 MACROH2A1 ATP11A C9orf72 SNN LTBR DENND1A CWC25 AHCYL1 NACC2 PLXDC2 TNFRSF10B MID1IP1 FCAR TRIOBP RNF130 EHBP1L1 USP3 TPCN2 DGKG MCL1 VPS37C CDC42EP4 HK2 FAM131A CMIP CCNY CUEDC1 DAP MAPKAPK3 QKI MCTP1 FTH1 FGL2 NOTCH2 CD302 ZSWIM6 NBPF10 DMXL2 GLIPR1 MAP3K3 TRIM8 RELT CORO1C UBC KLHL18 DOCK2 SH2B3 RXRA CLEC7A NPTN LILRA1 TNFRSF1B ARHGEF11 MTMR14 SLC15A3 SULF2 RNASEK ZMIZ1 ITPRID2

Column: pone.0138726.s006.xlsx-Immune_molecular_modules-TNFRSF10C_mod
Genes (99): LRRK2 SEC14L1 CCDC125 RNF24 NDE1 NBR1 DHX34 USP32 RNF149 CXCR2 WIPF1 ALPK1 TMCC3 ARHGAP26 SPAG9 ST8SIA4 HAL CD46 DENND3 ZDHHC18 CASC3 CSF2RB CEP63 HSDL2 ZFYVE16 C5AR2 UBN1 RIPOR2 PBX2 UIMC1 F11R MSL1 MARK2 EGLN1 SLC45A4 RSBN1L TLR6 NEK7 TMEM43 SLC25A44 PPP4R1 AHCTF1 SLC6A6 TECPR2 ARAP3 LRP10 GMIP WWP2 RAF1 NEDD9 DENND5A DOCK5 NOTCH1 MAP2K4 KCNJ15 NUP98 CFLAR TMEM154 REPS2 OSBPL2 BOD1L1 SLC44A2 ACTN1 KIAA0232 MYO1F UBXN2B LRRC4 STX3 MEFV NPEPPS NUMB IGF2R STAT3 ACAP2 PACSIN2 FOXO4 UBR2 RASSF3 XPO6 ANKRD13A PREX1 TUT7 PHF20L1 PIK3CD MTMR3 SRPK2 PPP1R3B WIPF2 ARHGAP25 PAK2 MXD1 STAG2 TMEM71 TREML2 CARD8 SVIL CANT1 TNFRSF10C ZBTB34

Column: pone.0138726.s006.xlsx-Immune_molecular_modules-TNFRSF10D_mod
Genes (98): SETD7 VCAN RAPH1 DAGLA ENTREP3 TTYH2 HMGB3 MAN2B1 PDIA5 SELENON TPCN1 PKM RAB34 SGK3 SGMS2 DESI1 CNIH1 HADHA OAF KCTD15 AGPAT3 ERLIN2 HDHD5 HK1 ASGR2 CRTAP CAMSAP2 TGFBI CRYL1 TRIM7 SIAE MIER2 PLBD2 CLPB CTSB CD4 NAGA NOL3 TNFRSF10D ZNF629 CARD9 TMTC2 MARVELD1 LRP1 PELI3 S100A10 PLD2 NOAZFP CCDC88A ANO6 NETO2 MITF ESD RHOU NIPSNAP2 SNX21 UBXN11 CPVL ASB13 COMT CREBL2 IQSEC2 VENTX CS SNX30 MAP2K1 CERS6 ZNF385A NHSL3 CMTM4 PC DUSP3 APP CYFIP1 VIM SLC44A1 ZNF503 GLCE ADI1 MRAS LDLRAD3 STAB1 INSR CRYBG3 BACE1 LIMS1 SLC36A4 ARMC10 PHAF1 KDELR1 RUSC2 SLC27A1 MGST1 DLG4 SOWAHC NIBAN2 ALDH2 NOA1

Column: pone.0138726.s006.xlsx-Immune_molecular_modules-TNFRSF11A_mod
Genes (96): LDB2 YPEL1 ARVCF YES1 MAFF TERF1 POFUT4 TNFRSF11A RHOBTB3 IL12RB2 FAT4 TTC38 ABCB1 B3GNT7 ZMAT4 PAFAH2 NCAM1 CTSW CLSTN3 CAPN15 RTKN S1PR5 ADGRG1 TBC1D31 PHLDB2 PTGDR ERMP1 CDHR1 PLA2G6 HOPX AGK LRRC43 CHPF RUNX3 NCALD SH2D1B SLFN13 GFOD1 MIB2 KLRC1 PRF1 AKAP5 GZMB NMUR1 NUDT11 SGSM1 C1orf21 SH2D2A UCHL5 ARK2C XCL2 TFDP2 VANGL1 KCTD9 KCTD10 RAMP1 KLRD1 SSX2IP KLRF1 RMDN3 TOX ERBB2 LGALS9B CHST2 TNFRSF18 MVD SACM1L SPTSSB CRIM1 B4GALT6 MLC1 CD7 DLL1 MMP23B TENT4B CLIC3 CEP78 CHST12 SPON2 TIE1 CD247 CD160 MAPRE2 MATK TOGARAM2 PDGFD ELOVL6 AKR1C3 PCDH1 GNLY PLCH2 PPP1R9A CD38 PDE6G NCR1 IL2RB

Column: pone.0138726.s006.xlsx-Immune_molecular_modules-TNFRSF12A_mod
Genes (99): SLC15A3 COTL1 MAP1LC3B SUPT4H1 TMEM88 ARF4 MLF2 TXNDC12 OXSR1 UBE2M TUBB4B DAZAP2 PCBP1 RIT1 JDP2 PITPNA RHOA SLC43A2 SPI1 SH3GL1 TYROBP CHMP2A USP3 SAP30BP DEDD FTL GNG5 LILRA2 SDHB ARF1 HEBP2 NINJ1 BID C18orf32 ATP6V0B SRGN ARPC2 BRI3 MARCKSL1 FCGRT IFNGR2 TBC1D7 SRA1 TSG101 TNFRSF12A GNB1 CNPY3 VPS37C CDC42 RAB5C TRIOBP C5AR1 LAMTOR3 GABARAP NOP10 THBD TPD52L2 RAB1A RNASEK S100A6 HSBP1 THEMIS2 SNN IFNGR1 MARCKS HNRNPC GABARAPL1 PILRA LST1 CLEC7A CNBP GNAI2 UNC119 TNNI2 APOBEC3A WDR1 AP3S1 BIN3 VDR CHMP2B TMEM167B CCDC9 SQSTM1 GPCPD1 MAPKAPK2 ARRB2 FTH1 ARF5 CXCL16 TPM3 CASP9 PPCDC DNAJB12 ZNF787 PRELID1 ARPC3 RNF130 CHMP4B CARD19

Column: pone.0138726.s006.xlsx-Immune_molecular_modules-TNFRSF13B_mod
Genes (88): TNFRSF13B TCF4 EML6 PARM1 ADD2 BLNK PNOC FCRLA FCRL2 SEL1L3 GNG7 RALGPS2 KCNN4 DNAH8 EHD3 KCNIP2 NIPSNAP3B PAWR SPIB ZNF821 ZBTB32 SNX22 DOK7 TMEM156 TCF3 GATM DENND5B MGAT3 BLK BHLHE41 CD19 SMC6 CD79B DYNC2I2 BEND4 CYB561A3 TEX9 RHOBTB2 TPD52 LAMA5 CNR2 KLK1 JADE3 E2F5 L1CAM GPT2 JAM3 QRSL1 GEN1 CD22 HLA-DOA CD79A CCDC50 EBF1 SYBU SWAP70 BTNL9 ZNF860 MS4A1 SNX25 NXPH4 IL7 COL4A3 WNT16 BANK1 COCH CCDC106 BCL11A CD40 PKIG FBXO10 CPNE5 POU2AF1 CELSR1 CD80 ACSF2 TAS1R3 SYNPO OSBPL10 PDLIM1 CD70 CHAD COBLL1 HLA-DOB COL4A4 PLEKHG7 BACE2 SIGLEC6

Column: pone.0138726.s006.xlsx-Immune_molecular_modules-TNFRSF13C_mod
Genes (95): TSPAN13 CLEC17A ZDHHC23 RABEP2 LAMA5 SCN4A EBF1 CD40 RASGRP3 ZNF711 SMC6 DPF3 TCF4 BCL11A MYBPC2 ENAH STAP1 KLHL14 RAB30 FCRL2 PCDH9 CNR2 PLEKHG1 PAX5 SCN3A CD22 RALGPS2 TPD52 AFF3 E2F5 BCL7A CCDC191 HIP1R GGA2 STRBP C12orf42 CIITA LIX1 BANK1 BEND4 DENND5B CD19 SLC9A7 COBLL1 TCF3 CD72 FADS3 PLPP5 PAWR FCHSD2 PTPRK TNFRSF13C MS4A1 CXCR5 SWAP70 SLC2A5 FARP2 RABEP1 KLF8 ITPR1 PNPLA7 ZCCHC7 MATN1 SIPA1L3 TOP6BL SEL1L3 LAMC1 PIK3C2B BLNK EFCAB13 EIF2AK3 ADAM28 QSOX2 NEK8 SNX22 FCRL1 SPPL2B BLK HLA-DOA DERL3 USP6NL NIBAN3 KCNH8 TAPT1 KHDRBS2 LARGE2 GNG7 DDR1 FFAR1 CDCA7L ZNF860 COL19A1 FCER2 CELSR1 ABCB4

Column: pone.0138726.s006.xlsx-Immune_molecular_modules-TNFRSF14_mod
Genes (98): YIPF3 CRTC2 SEC14L1 MBOAT7 IKBKG PDLIM2 DENND5A MYO1F DAZAP2 PPP1R18 LPAR2 ATOSB ARHGAP27 NCF2 TMUB2 F11R WBP2 TCIRG1 JAML STX10 STARD3 CSF3R PRMT2IP GDI1 RASGRP4 CHMP2A CSNK1G2 DENND3 PPP1R11 RNF19B HGS RTF2 MOB3A TRPC4AP ZFAND3 TFE3 UNC13D HLA-E CPQ NINJ1 ADAM8 VMP1 DHX34 RARA UNC119 PILRA PLEKHM1 TSC22D4 TNFAIP2 GMPR2 BEST1 LRCH4 SPI1 ANKRD13D MLF2 ZDHHC18 PPP4C FMNL1 BIN3 PBX2 USP15 DEDD2 ATG16L2 RGS19 CEACAM3 STX3 PDLIM7 BID LSP1 RAB5C SLC43A2 GRK2 SUPT4H1 STK40 TNFRSF14 ZFTRAF1 MED25 ITPK1 TLE3 OAZ2 C3orf62 NFYC RAB35 WWP2 PPCDC ARSA SUSD6 RBM23 RAF1 WAS MVP APOBR PFKFB4 MXD1 NADK PAK1 MAP7D1 AP5Z1

Column: pone.0138726.s006.xlsx-Immune_molecular_modules-TNFRSF18_mod
Genes (94): IL2RB VANGL1 MMP23B MIB2 RUNX3 KLRD1 NAALADL1 GZMB HOPX ELOVL6 MATK ERMP1 B3GNT7 AUTS2 NKG7 CTSW PAFAH2 ABHD17A TNFRSF18 CD7 PYHIN1 ARPC5L RHOBTB3 C1orf174 PRSS23 YES1 CHST2 TNFRSF11A TIE1 BNC2 LLGL2 PCDH1 RAMP1 RHEBL1 SLFN13 SH2D2A CHST12 CARMIL3 LIM2 KLRF1 TOX CD247 TBC1D31 TTC38 TERF1 FGFBP2 CLIC3 NCALD SSX2IP ARK2C HES6 TFDP2 ST8SIA6 FASLG SGSM1 TBX21 PTGDR SH2D1B AKR1C3 CAPN15 ARVCF S1PR5 KIR2DL1 ADGRG1 NCR1 CRELD2 GFOD1 IL12RB2 ERBB2 PRF1 MAPRE2 TOGARAM2 LCN12 CEP78 RTKN KIR3DL2 KCTD10 AGK CHPF KIR2DL3 C1orf21 MLC1 SPON2 MVD YPEL1 SPTSSB RMDN3 NCAM1 NMUR1 UAP1 GNLY LRRC43 NUDT11 KLRC1

Column: pone.0138726.s006.xlsx-Immune_molecular_modules-TNFRSF1A_mod
Genes (99): PEAK3 CEACAM3 XPO6 UBAP1 FRAT1 UNC13D R3HDM4 CHMP2A CKLF RGS19 RTF2 FRAT2 PLEKHO2 RAB3D MOB3A GMPR2 RAC2 SPI1 LSP1 APOBR MSRB1 RPS6KA1 ABTB1 LRRC25 NCF2 GNB2 TALDO1 ZNF213 GSN STAT5A LPAR2 FLOT1 SLCO3A1 NFYC RNF149 WAS DNTTIP1 ICAM3 ARHGAP30 SBNO2 HSPA1A SLC19A1 VASP PACSIN2 SLC16A3 PPP1R18 ANXA11 P2RY13 CD53 RGS14 TNFRSF1A PDLIM7 THOC5 MVP SLC25A44 MYO1F CXCR1 CNN2 GPSM3 SNX11 CANT1 JAML NRDC COP1 YIPF3 RASGRP4 PTAFR CSF3R DGCR2 HCLS1 FCGR2A CORO1A APBB1IP PPP4C IGSF6 PRR13 VAV1 CCPG1 GPR108 GCA TSC22D4 WBP2 PHC2 TSEN34 HCK ARPC5 JPT1 NCF4 SH2D3C MBOAT7 FPR1 NFAM1 RARA ATOSB IP6K1 CAP1 PFKFB4 YIPF1 MXD3

Column: pone.0138726.s006.xlsx-Immune_molecular_modules-TNFRSF1B_mod
Genes (100): CACUL1 WDR1 ATP6V0D1 PAK1 UBE2D3 TYROBP PTTG1IP SECTM1 CYRIA FGR LILRB2 ZNF787 C5AR1 MYD88 USP3 EHBP1L1 TMBIM6 RXRA NCF2 MAP3K11 ATG3 SPI1 ATP6V0B PRELID1 FAM32A DAZAP2 TNFAIP2 BID PSEN1 KIAA0513 TFE3 TIMP2 PLIN3 ZFAND3 ZNF710 RAB1A PRCP CMTM6 SERPINA1 HS1BP3 HCK PCBP1 OS9 TOP3A TPD52L2 TKT LCP1 GNB1 RIT1 GNAI2 GRB2 NPTN GLIPR2 MAP2K3 TRIOBP VSIR THEMIS2 PILRA RCBTB2 SLC43A2 CNPY3 SPG21 ERP44 RNF130 TMEM127 ARRB2 RGS19 GABARAP RILPL2 DEDD TM9SF2 FCGRT ARF1 ZBTB7B TPM3 NFAM1 JDP2 RNASEK COTL1 IFNGR1 SLC15A3 SF3B4 PLEKHO2 ATG7 RHOA VDR SUPT4H1 CLIC1 CLEC7A TNFRSF1B VAMP3 SH3GL1 ARF3 ATOSB CDC42 RAB31 PRMT2IP RAB5C DENND10 ASAH1

Column: pone.0138726.s006.xlsx-Immune_molecular_modules-TNFRSF21_mod
Genes (99): NMD3 UPK3A SH3TC1 PEA15 ZBTB43 SLC2A6 PER2 MPEG1 EPHB2 CPM MPDU1 RCC2 CTNND1 LAMB3 RBBP8 RNH1 THBS1 MAFG RASGEF1B SPHK1 ADAP2 CTSH GUSB GM2A EAF1 CLEC4G CD1D NEURL1 FXYD6 RAB34 CPED1 TTC7A SOCS6 MAFB NEU4 SLC25A13 CLCN5 TCN2 ATP6V1F TNFRSF21 SDC4 TRMT6 TUBB6 MAPK7 ITSN1 SLC38A12 MAPK6 BCL7B PHACTR1 TICAM1 CD300E TTYH3 NOAZFP MFSD2A UBE2E2 RAB39A AHR NRIP3 TFRC P2RY2 CD86 RIPK2 HBEGF INSR ATF5 MAN2B1 TGFBI BTBD3 GAS2L3 SH3RF1 CD68 STARD8 NRROS DDX21 TNS3 NUBP1 RIN1 STS JUP LGALS3 TSPAN4 FBN2 NLRP3 MN1 CTNNB1 SRC ADA2 MRAS CDKN1A SERPINB8 TMEM170B GRK3 CES1 EREG TBC1D12 ZNF703 UGGT2 ZNF385A FUOM

Column: pone.0138726.s006.xlsx-Immune_molecular_modules-TNFRSF4_mod
Genes (97): GOLGA7B ST6GALNAC1 FHL1 RNF126 SKAP1 ST8SIA1 HOXB2 WDR76 PTPN13 GRPEL2 ITM2A ZFYVE28 NMT2 AP3M2 SYNJ2 CLDND1 CD247 MCOLN3 CROT LAT DHRS3 NEFL CDH24 RASA3 STK39 SIGIRR TESPA1 GIPC1 NOS3 FBLN7 HIRIP3 PRKCQ AGFG2 TECR IL11RA NMRK1 BTBD6 TIGIT SEMA4C STAM FOXP3 TSPAN18 GPA33 DSTN PLSCR3 HS3ST3B1 RARG GRAMD2B SLA2 TNFRSF25 CTLA4 AQP3 OPTN TRIM32 ETS1 RORA ADA TRAT1 PHF19 EVL DRC2 ACOT7 TNFRSF4 ACVR2A CCR4 NET1 AK5 PI16 ABHD14A ICOS FBXL8 CD40LG SUSD4 TNIK MAL MAF ESYT2 CD226 HAPLN3 CFAP36 SARDH CA5B HLF RTKN2 EPHA4 TRIM46 GREM2 TNFRSF18 CCND2 AK1 PRR29 CRBN SEMA3G FAAH2 CD320 WNT7A IL2RA

Column: pone.0138726.s006.xlsx-Immune_molecular_modules-TNFRSF8_mod
Genes (100): DHRS7B GSK3A ATP6V1E1 TXNDC17 ACTR1A CALM2 CAPZB ARPC1A TOLLIP FKBP1A GALK1 COPE TYROBP RNF181 HYAL2 PCTP SPG21 RAC1 AGTRAP GLIPR2 PYCARD GABARAP PSMB3 LSM10 TM9SF2 FCGRT PSRC1 RXRA CLTB BCKDK NAA60 OS9 ATG7 LTAP1 MGAT1 TNFRSF8 ESRRA LAMTOR1 EPN1 CINP ARPC1B FERMT3 BRI3 TBXAS1 SLC25A11 TRAPPC5 ATP6AP1 ATP6V1D ATP6V0E1 PPP1CA KCNE3 ATP6V0D1 ALDOA HM13 PSEN1 COTL1 ORAI3 TNFRSF1B OAZ1 PRELID1 S100A6 STX6 PRKAG1 ARPC4 LMAN2 MLX ACTB C19orf38 RENBP CFP ACSS2 PRCP AIF1 LTBR PRAM1 HS1BP3 RNF130 TMBIM1 SLC39A1 PSMD13 RAB1B DOK1 CD300LF MICU1 TRAPPC3 FAM32A BCAP31 RPN1 FTL TKT KIAA2013 PRDX5 TWF2 CNPY3 PSMD4 RBM42 SDHB ZMAT5 ARF5 MTMR14

Column: pone.0138726.s006.xlsx-Immune_molecular_modules-TNFRSF9_mod
Genes (99): AVIL NUP98 MAST3 KIF27 AOC2 RMND5A UIMC1 PIGX APC OAZ2 SPAG9 VMP1 CASS4 EPS15L1 ZNF143 SCYL1 RALBP1 KIAA0232 SCAP AKT1 PBX2 NCOA4 TRPC4AP TMCC1 RASSF3 XKR8 ZNF746 ARAP3 UPF1 SUSD6 SRPK2 PHF20L1 TNFRSF9 PANX2 F11R MYO1F SEC14L1 ULK1 GMIP PHF20 DOCK5 RGL2 IDS FOXO4 ERGIC1 CPPED1 RAPGEF2 ZDHHC18 ADGRE3 FRMD8 C5AR2 PSME3 PREX1 STK40 USP32 SLC6A6 CPSF7 E2F3 MAP2K4 ZFYVE16 CFAP92 ZBTB34 RAF1 PTPRC SP3 MSL1 CAMK2G PLEKHG3 TECPR2 SORL1 NCOA1 REPS2 AGO4 PIK3CD F2RL1 GLT1D1 MPPE1 TMEM71 CASC3 CDK19 INKA2 LMTK1 CCNJL DHX34 HAL SLC45A4 TNFRSF10C NDE1 FCHO2 AHCTF1 PAIP2 USP4 IGF2R IGF1R TMEM43 RPGR PPP4R1 ZSWIM8 CCDC125

Column: pone.0138726.s006.xlsx-Immune_molecular_modules-TREM1_mod
Genes (100): PDLIM2 PPCDC ZFAND3 RARA OAZ2 HCAR3 ZDHHC18 RBM47 TMEM167B RAB5A SUSD6 AMPD2 NDEL1 CACUL1 SRGN BID SPAG9 CHMP2A CMTM6 DAZAP2 WBP2 TMUB2 FMNL1 BEST1 AKIRIN1 ITM2B GMPR2 TMCC1 PAIP2 SDCBP PILRA CPQ TMEM71 CHMP3 CTBS CHST11 ATP6V0B ITPK1 LAMP2 UIMC1 VMP1 NAMPT ATOSB RAP1A XKR8 FAM174A PCBP1 ERF RNF19B GAB2 BCL2A1 PPP4R1 PBX2 NINJ1 DEDD2 RTF2 CASS4 SCLT1 CYRIB TFE3 IL13RA1 RNF149 HNRNPH2 KCMF1 CPPED1 CD46 RGS2 PRMT2IP TOX4 MLF2 RBM23 UBE2D3 FOXO3 FBRS GLUL ELL UBE2R2 RAB11A HSD17B11 CEBPB SUPT4H1 C5AR1 ABHD5 RAB5C DENND5A PELI2 BCL3 GLT1D1 SOD2 CDKN2D IFRD1 ZNF267 CYB5R4 RAB21 TLE3 TREM1 ANP32A F11R PNRC1 LYN

Column: pone.0138726.s006.xlsx-random_modules-rand_1
Genes (69): PPP6R2 GPR21 SPARC EPAS1 H2BC18 EPDR1 THEM6 TPBG CADPS TMEM87A ERVW-1 LRRC10B MED11 OR5M11 KRT18 LAPTM4B CCDC73 SRY FLRT3 SGSH KPNA5 BET1 POLR1H NXNL2 MGRN1 TAS2R14 TRIM63 TFG THBS2 KIFC1 SULF2 CHD7 FADD PREX1 LRRC36 CCDC110 SAMSN1 TGFB2 SNX30 POMGNT1 RDH13 C20orf96 KMT5C KRT1 SH2D1A B3GAT2 RHBDL1 EEIG1 PTPN12 IL27RA ARGLU1 OR7A10 RPLP2 PAG1 CNOT1 CHRNB1 ANP32A ACTG1 SMC2 SART3 GJB4 PTGR1 GFRA1 PGM2L1 CYP4V2 RAD54L2 ZKSCAN8 LAMP5 RPL37A

Column: pone.0138726.s006.xlsx-random_modules-rand_2
Genes (67): GCSAM BOP1 MGAT5B RSPH3 KRTAP2-1 ANKUB1 GUCY1B1 SPSB1 ADIPOR1 AKAP6 ACKR1 OR10H2 ABHD11 FBXO39 PCBD2 KRTAP1-1 NMT2 TMEM163 CRLS1 DOLK PCDHGB6 SCARA3 TLR3 ARPP19 SIPA1L3 PRSS8 PEBP4 RPL27 VWA5A MAP3K9 SSH3 H2AB1 ATP1A4 SLC17A8 ASTN1 PRELID2 DNM2 KCNV2 MDFIC DCAF12L2 AHDC1 RFC5 USP47 EIF3I TP63 PRPF3 GCLC PGRMC1 CASTOR1 FBN2 PRLH SHH TSPAN6 VPS13B ALKBH7 RETSAT MED12 LCN12 BCL2L15 MROH6 COPG2 FOXD4L3 PTK2 ARLN C18orf21 NPFFR1 PGM5

Column: pone.0138726.s006.xlsx-random_modules-rand_3
Genes (72): LENG1 HCFC1R1 CCDC71 TATDN1 IFNA1 SLC25A22 FMN1 DDAH1 SLC25A27 ATF7IP2 PSMF1 G6PC3 ACTR3B SYT13 CSPG4 F2RL2 IMP4 RND2 OR2AG2 IL38 TRIM6 OR2H1 SLF1 PLAAT3 TAS2R50 DIRAS1 STK31 SPANXN2 NDUFAF1 PPIL2 FZD3 XAGE1B YIPF1 KLHDC10 FBXO24 HLA-F ANGPTL1 SMIM3 GSTT1 XRCC1 CCDC73 SIGMAR1 ZNF581 RBPMS RPS6KB2 MPIG6B PLA2G15 HHLA1 ARL3 DAPK3 ALKBH6 RPS6KA1 RIPK2 ASCC1 NMNAT3 H2AC6 ANKRD34A HIVEP2 CENPM PDP2 DNAJB2 ABCF1 PRDM15 CACNA1B IQCH SPON2 OR1E2 PTGS1 SERPINA11 LY6K CWC15 IGFL4

Column: pone.0138726.s006.xlsx-random_modules-rand_4
Genes (63): UBQLN2 OR11H4 CT47A10 ATAD1 CCNB1 CALCOCO2 HLA-A USP44 MDFI DDI2 SLC44A2 LTK HELB MXI1 KCNV2 KCNK13 STEAP1 RPS27A NAP1L2 PGM5 TMEM236 KLF5 GPR55 FLT3LG TLK2 EDA MALRD1 SYT15 VSX2 TASP1 EXOSC2 BAG5 IGFN1 GSTA5 OR2B6 CRLS1 TRPV6 PRAME DEFB130A CCPG1 CGB8 PLGRKT MAML3 MMP2 NIBAN2 NKAP SPRY4 URAD FBXO46 NKRF FAM133A TADA3 FEN1 ZNF433 VPS52 TEX2 MT-ND2 CORT SP1 AP5B1 SEH1L ZNF440 IL12B

Column: pone.0138726.s006.xlsx-random_modules-rand_5
Genes (69): HLF KIF13A AOPEP RND2 OSGIN1 ANKZF1 ERGIC2 DUSP9 MSS51 FAM47C PRKAR2B ATP6V0E2 LTBP3 REC8 AGAP9 TULP2 PAPSS1 PDE6C SLC15A1 NUP188 CNOT6 FAM181B TRMT44 CORT NUP155 SPTBN1 CYLC2 CYP11B1 MSTN HAUS3 TMEM192 SIGLEC14 RAP1A SYCE1 CD59 TM6SF1 RXFP3 AIFM1 GDPD2 TRIM37 LAMB4 TAF1D COLGALT1 SDHD KCNF1 CDSN FSTL1 PRAMEF11 MARVELD3 NGRN NPPB PPP1R18 ITGB3 SLC35F3 SHCBP1L NAXD OR3A2 SIM2 DIMT1 DIPK1A FOXD4L3 ZFAND2A ILDR2 SEMA6B LENG1 CADM1 CAP2 TXLNA INTS14

Column: pone.0138726.s006.xlsx-random_modules-rand_6
Genes (67): ADAM10 SNRNP40 CEP97 RPL37 IGF2 TRIM15 CXorf66 ADGRL4 PRSS50 RHBDD3 C2CD4C SCN3A PIF1 UQCRQ PNKP FPGS CDC37 HOXA10 RGL2 CHURC1 AK9 MS4A1 TCHH EPS8L1 LYZL1 ZNF112 PDSS1 RAB8B SERPINB3 FOXP4 PKD2 ZNF221 SLC71A2 COLGALT2 CXCR5 FAM170B ZNF213 WDR31 SLC23A2 LDLRAD3 KYAT1 RGPD6 CATSPER3 RIMS3 ACOT6 MCRIP1 STAC2 RPL22L1 NCR3 ZBED4 SLC45A3 POGLUT3 MDK OR4C16 ACCSL PRPSAP1 IFI44 GTF2H1 CCDC93 SUCLA2 SEH1L TMEM229B MT-ND4 STOM ADH5 DYNLRB1 ZNF398

Column: pone.0138726.s006.xlsx-random_modules-rand_7
Genes (61): MANBAL TAP2 CACNG2 KIF5C NR5A2 CXCL9 METTL27 SHANK2 H1-8 ABO EFCAB5 ZNF607 CBY2 MAOA ARL5A NRG3 OR10H5 TMEM35B AGPS MAPK4 BRI3BP CDHR3 ABHD6 HPR FAM90A22 UGT1A5 GREP1 CSMD3 CCDC190 RBM39 EPPK1 CYP3A4 MTA1 ISG15 SMC2 DCUN1D3 ZC3H18 FDX1 PAM KRTAP9-2 NLGN1 FLG2 NDUFA9 MLKL AKAP12 PLEKHG7 STX5 VSTM1 FOXRED2 CWC15 RETN SCGB2A1 TAS2R20 RETSAT DLX5 KCNIP2 RGS8 CHIC1 FLI1 RPS9 HLA-DOA

Column: pone.0138726.s006.xlsx-random_modules-rand_8
Genes (63): PKN2 SBK1 ARHGEF10 SCRG1 TOMM7 WDR46 RBM15 PAOX SLC17A7 PRR21 NQO2 MAPKAPK5 GRM4 LAPTM4B DYNC1LI2 ZNF141 SLC60A2 LYAR EOLA1 NYAP1 OR4C12 TAP1 CEP70 PDE1B EFHC2 TNRC18 ATP6V1G2 CDC42SE2 CHDH TDRD5 KIR3DL3 DGLUCY IGF2R LMNB2 AP3M2 TRIM7 UBE2S OR7D2 LIN7C CPAMD8 TICRR DUSP28 PHF11 POMP SERINC5 GPR156 CCDC85C ZFR FRMD6 TSPAN1 NOBOX PCDHB6 MLKL C1QTNF9 CDC42SE1 TNK1 KRTAP4-6 CRCP CREBZF CXorf66 ZNF764 CDRT15L2 ELF5

Column: pone.0138726.s006.xlsx-random_modules-rand_9
Genes (64): TAF11 SIL1 BSG SMIM14 OXNAD1 CDK10 TRAF5 NOTCH4 SLC9A8 LNX2 OR6C75 TAF2 NELFE FABP4 DDX43 SNX21 ARPC4 GRIK2 ZBTB12 TRO CCHCR1 DPP9 OR2J3 ANG PRR27 RIOK2 EPCAM EDN3 CD69 TVP23C-CDRT4 UTP20 CLK1 SPMIP10 IRF9 ACSM2A MT1G LSG1 OR4C13 TCEAL6 KLHDC9 HOXB3 RAB31 ZMIZ2 ERF DNAH12 SRPX2 ALKBH1 CLHC1 PHKB LANCL3 PRX H2AC11 TCERG1L UROS TRPV6 FDPS PATL2 LHFPL5 RGS13 GCG CRELD1 DNAAF9 NACAD PIH1D1

Column: pone.0138726.s006.xlsx-random_modules-rand_10
Genes (63): NAT14 TNFSF18 GSTA2 KLF9 GEMIN2 COMT OR2T35 SACK1C H3-3B CD81 BCO1 DAP3 TCERG1 H3C11 KRTAP3-1 LDLRAD2 SHISA2 ASH1L RNF185 SPATA7 DEPDC1B LY6G6D CRHR1 OCM2 TMEM200B ASAH2B NEK10 MFN2 HOMER1 FOXL2NB VPS33B BCAT2 VAC14 MED17 ACE2 NDUFS4 PIK3R2 HMSD SBK2 RETN GPHRA RUNX2 KCNMB2 IL4 DUSP19 HHIPL1 SERP2 RPN2 INO80E TTYH1 PPP1R36 GFRA3 ZNF573 HDGF CPAP JAKMIP2 CEP85L NUB1 PPP1R11 ENOPH1 SERPINB7 NOP53 SOHLH1

Column: pone.0138726.s006.xlsx-random_modules-rand_11
Genes (66): TFEC ZNF175 FGFBP1 PKHD1L1 CELA3B OR2H1 RAB3D PXDNL RAPGEF1 AMPD2 GSTO1 KIAA1210 ANXA13 PAQR3 PHYKPL ADORA2B HLA-DRB4 NDUFA3 OR2A7 TRIM43B RNF103 TMEM91 ZNF780A TMEM139 MEMO1 ZYG11B PPP1R11 GPAT2 DTNB KCTD13 MMP8 ELMOD3 TMEM125 CCNF USP44 SNCB TBC1D10A TFPT CRISP2 RACGAP1 SLC44A5 ZNF117 RTCA ARFIP1 TESC TTLL10 FBXL19 LRRC4B RPL38 RFWD3 C1QA RAB33A AEBP1 ZNF98 PDGFA TUBA1B PBX4 NKX3-1 C11orf52 NSL1 GPKOW TOP2B ZNF22 PRPF38B TNFRSF19 H2BC21

Column: pone.0138726.s006.xlsx-random_modules-rand_12
Genes (79): LY6K KIR3DL1 PAX4 TRIM22 KRT74 SETD1B PLSCR3 JADE2 HLA-DMB FAHD1 DDI2 NT5DC1 MTX3 DCTN3 RIT2 EZHIP TMEM233 OSTM1 CSNK1E PAPLN TAFA3 FAM151B MGARP MGAM NKD1 ZNF488 TAS2R19 GPR65 SMR3A CLN6 STIM1 LAMP5 FLOT1 RBM20 ASPRV1 ASIC3 CTLA4 GTF2IRD2 OR2W1 ESCO1 NUDT12 TMEM63A EN2 RPL23A SIGLEC5 ID3 LILRB5 UNC13D CNTNAP4 PRKAA1 ECM2 OR5M11 CEP95 TAP1 CNOT3 TLK2 MKI67 RTN2 FAR1 SMIM2 ZNF846 APOF CSAD FAM9C SMARCA1 HECTD1 MAGEB2 TSSK4 AURKA PCDHGC3 NGF PLCZ1 MBOAT2 HLA-DQA2 ANKRD36B KNL1 SLC22A10 SNX8 TMEM240

Column: pone.0138726.s006.xlsx-random_modules-rand_13
Genes (73): PRR3 ZNF556 GCAT TAB3 BAZ1B CACNA1C PLCD3 TOP1 LINS1 IQCF5 SORBS3 CERS3 DRC2 GNL3 RGS7 IGSF9 TRIB3 TAF5L MICB SPATA45 ARL9 KCP NUDT4 GPR153 RNLS OR6B1 MFSD12 CCDC127 PBOV1 DEFB116 CANX MAP3K9 SLC35F4 LY6G6C STX1B HILPDA ST8SIA2 CREBRF HINT3 HAT1 LRRC37A S100A7 SRSF8 TAS2R9 ZNF286A LPA SAPCD1 LBP PTGES3 LILRA1 CIART KLF8 ANXA4 DDR1 SIPA1L1 RAB6A GSTP1 OTUD4 CEP95 TMEM47 PTPMT1 PBXIP1 HELT TSSK4 FPGT-TNNI3K GPR179 GLI3 ZNF829 AXDND1 DNAJB8 TSBP1 RAB24 STARD13

Column: pone.0138726.s006.xlsx-random_modules-rand_14
Genes (64): TSEN34 POLR3F ZNF852 ZG16B GPR34 SLC27A1 DDX3X NPTX1 USP40 APH1B IFITM1 GLI4 ODR4 KRTAP4-6 TMEM95 FBXO31 FAM168B PRKDC C10orf62 SERAC1 IMPACT ENTPD8 PLAU GPR179 FAM170B FAM76B HMGB4 RERGL NPR3 MC2R FOXR1 RIMS1 NBEAL2 ESPNL SF3B2 AGAP6 RBM19 NKAPD1 TSPAN1 OR4D1 POLR2H SGCG ZKSCAN3 ING2 TDP2 POLE4 B4GALT3 DDX50 APOBEC3H TBL2 RAC3 CEP97 IFT52 SLC35A5 BEST3 ZNF648 CELF1 NLN FBLN1 LONP2 DENND10 ZNF683 TRAF5 CCDC38

Column: pone.0138726.s006.xlsx-random_modules-rand_15
Genes (68): C12orf43 PI4KB GOLGB1 AGPAT3 ZNF786 JTB ANKRD12 SHISA4 OR14A2 CABP4 PRUNE1 ATP2B2 POTEJ LARGE2 SORBS2 UNK MXD3 AVPR1A MRPL53 TRIQK PARN MMACHC ZNF264 NRM TNRC18 NMRK1 IGF1R PKNOX1 ATXN7L1 TRANK1 PRSS36 NEFM TSGA13 P2RY12 MPIG6B RBAK MED26 CCL15 CACNA1A ALX1 MBNL1 HSPA1B FCRLB NPM1 DMRT2 ZNF410 THOC1 SGO2 MRC1 RNF121 PODN MIF ABCC1 APBB1IP ABCA7 SULT2A1 PDHA2 SLC39A9 ADI1 SELENBP1 PTGES2 KDELR3 TVP23B PET100 EMSY SDK1 CHD1L NPIPB15

Column: pone.0138726.s006.xlsx-random_modules-rand_16
Genes (64): PLEKHG4B ELAC1 BRAT1 TM7SF3 CDH22 METTL26 UBN1 ADAM12 HECTD4 VPS13C ONECUT3 CTNNAL1 MTREX TATDN1 NDRG2 ARID2 WDR77 REEP6 SCUBE2 SYNE1 DRC2 CALB2 IGLL5 GOLGA6L6 ZNF257 GPSM3 KIF5C CANX ZFP57 IL15 PHAF1 LILRA3 DDX1 PRDX4 KCP EFCAB6 TBC1D31 SRP19 HNRNPUL1 NPB KCNA7 OR5V1 FLVCR2 PPEF2 GREP1 HLA-DPB1 KIF18B NME3 NCR1 NEFM PRR19 MYH11 TAS2R13 IGIP GDF2 GRIN3B SYNJ1 SOBP PARP1 NRN1 LENG1 RNF146 NAT10 GTF2H4

Column: pone.0138726.s006.xlsx-random_modules-rand_17
Genes (65): DYNAP NHLH1 COQ10A ARCN1 RLIM NLRP5 WNT11 ISG15 ATP2B2 SLC25A26 CFL1 TADA2B GNL1 PCDHA9 NCAM1 CCDC126 NHLH2 MDC1 CALR3 CALHM1 SS18 TOMM6 TCF7 CXCL10 EXOC3L1 OR10C1 SSR4 BTNL2 GSTO1 KCNH2 KRTAP19-6 CACNG7 MAGEE1 TOR1AIP1 DNAAF6 ATP2C2 ANP32E DNLZ TSEN34 STAM SDC1 LHX8 ZDHHC14 RPS6KA4 OR6Q1 TDRD5 MRPL58 PGBD1 IL36G SLC25A28 CFAP52 RXRB APOLD1 OR1Q1 NUP153 TMEM216 B3GALT1 NSUN2 RNF138 GOLGA6L10 UNK POMZP3 RCAN2 WSB1 SLC25A32

Column: pone.0138726.s006.xlsx-random_modules-rand_18
Genes (67): NPC2 UAP1L1 FANCI SLC26A3 TOB1 CXorf65 ZNF577 SF1 DYNC1LI2 ABCA12 TMPRSS5 CTSF HLA-DOA EHD4 BEND6 CYGB LYPLA2 ZNF680 CDRT15 CCM2 NXPE1 CCNDBP1 HPGD CHRNE S100A8 SLC22A2 GH2 TBCC AMY2A PIK3CD CRY2 CTNNBIP1 ASAP1 KIDINS220 PSMD4 GPX4 RAPGEF5 KDM4D CSNK1A1 PITX3 SGF29 GIT2 MBD3L2 HMGB4 CDYL VSX1 LRIG2 IPO5 ARMC8 SUCLA2 RPL22 DEFB4A TRPV5 SMIM13 RASA1 KGD4 SHMT1 RAB8A HSF2BP HTR4 NCLN ZNF75D ATP5F1A SLC5A4 LACTB TBX2 ZNF707

Column: pone.0138726.s006.xlsx-random_modules-rand_19
Genes (68): CRCT1 ZNF396 SMIM20 H2AC15 CHN2 NT5C2 TBC1D3G OR9H1 BTG1 MRM3 THBS3 SLCO2A1 SLC36A1 H3C4 ERG28 NDUFA1 GNG5 MTMR9 ZKSCAN8 CABP7 LMBRD2 SPTSSB POP5 AGPAT1 FBXL17 ZMYM4 IL36RN EDN1 KCNK10 GAGE12H CENPF PCLAF LSM6 H3C13 LAMC2 NDUFA11 CBFB OR4S2 C4A PC ERLN TRIM28 TFG VSTM1 ING3 MNS1 OR8U9 INTU ACTL9 SNAI1 PLCXD1 ZNF580 S100A3 VSIR SAMHD1 FGF9 ARF6 NBL1 ABHD16A ILK SSH3 ADISSP E2F8 LRRC40 HBQ1 CASP5 TPI1 PALM2AKAP2
